Paper: PMC6450455
Source: Rummagene, which extracts columns of genes from supplementary tables. Genes are given as human symbols even where the study used another organism, and not in the table's order.

Column: ten.tea.2018.0133.nxml-Table-Primer
Caption: more in the perichondrium-like membrane than in the central cartilage (Fig. 3B, C and **Table 4**)  Most Differentially Expressed Genes Between Perichondrium-Like Membrane and Central CartilagePerichondrium-like, Membrane (M)CHST9CHI3L1POLMGGT7WISP2NRN1SLC22A1ZNF354CC2orf91ADAMTSL1FGF18CD70NELL1CD74C3
Genes (5): COL1A1, COL2A1, FGF18, GAPDH, SOX9

Column: ten.tea.2018.0133.nxml-Table-Gene
Genes (14): ADAMTSL1, C3, CCN5, CD70, CD74, CHI3L1, CHST9, FGF18, GGT7, NELL1, NRN1, POLM, SLC22A1, ZNF354C
